Paper: PMC7691165
Gene lists read by software from the paper's tables and supplementary files (Rummagene). Names were converted to human gene symbols, whatever the organism studied; row order is not kept.

Column: main.nxml--Gene
Caption: 126 genes (Figure S3C), and the correlation scores of the genes are shown in **Table 1**  Coexpedia Website Analysis of Coexpression Relationship Scores among GenesAK2ACADMRBBP4PSMB2PPP1R12BCDK1CSRP1ARPC5ATP2B4AHCYL1DDX21HDAC1PPT1STMN1GNAI3SAR1AKDM2ACELF1MAPKAPK2IDI1
Genes (20): ACADM, AHCYL1, AK2, ARPC5, ATP2B4, CDK1, CELF1, CSRP1, DDX21, GNAI3, HDAC1, IDI1, KDM2A, MAPKAPK2, PPP1R12B, PPT1, PSMB2, RBBP4, SAR1A, STMN1
